Paper: PMC8806832
Source: Rummagene, which extracts columns of genes from supplementary tables. Genes are given as human symbols even where the study used another organism, and not in the table's order.

Column: KBIE_12_1982843.nxml--Gene_Symbol
Caption: CA12, MPV17L, MDM4, ANKRD16, and ZNF587 with binding scores greater than 80 were identified (**Table 1**)  Potential targets of miR-4537PCMTD2CA12MPV17LMDM4ANKRD16ZNF587
Genes (6): CA12, MPV17L, MDM4, ZNF587, PCMTD2, ANKRD16
